Paper: PMC3412851 (part 5 of 9)
Source: Rummagene, which extracts columns of genes from supplementary tables. Genes are given as human symbols even where the study used another organism, and not in the table's order.

Column: pone.0042377.s012.xls-119T_vs_119N_down-Unnamed_11
Caption: the matched normal tissues, while an average of 1743 mRNAs (range from 1081–2140) down-regulated (**Table S12**)  Differentially Expressed mRNAs.(XLS)  Click here for additional data file
Genes (1666): AAAS, AADACL3, ABCA4, ABCB1, ABCB9, ABCC11, ABCG4, ABHD11, ABHD15, ABHD16A, ABHD4, ABI1, ABLIM2, ABTB1, ACAA1, ACACB, ACAD10, ACADM, ACADVL, ACAT1, ACBD4, ACBD5, ACCS, ACOT11, ACOT12, ACSF2, ACSL3, ACSL5, ACSM3, ACTA2, ACTL7A, ACTMAP, ACVR1, ACVRL1, ACY1, ACY3, ADA2, ADAM12, ADAM21, ADAMTS10, ADAR, ADCY6, ADD2, ADGRE2, ADH6, ADI1, ADM5, ADRA1A, AGO1, AGO2, AGPAT1, AGRP, AGT, AGXT, AGXT2, AHCY, AHI1, AIF1, AIF1L, AIFM1, AIPL1, AKAP19, AKAP4, AKIRIN1, AKR7A3, AKR7L, ALAD, ALB, ALDH16A1, ALDH1B1, ALDH2, ALDH3B1, ALDH4A1, ALDH6A1, ALDH7A1, ALDOA, ALDOB, ALG8, ALOX15, ALOX5, ALPI, AMER3, AMMECR1, AMMECR1L, AMN, AMPD2, ANG, ANK1, ANKRD2, ANKRD22, ANLN, ANO6, ANTXR1, ANXA11, ANXA7, ANXA9, AP1M2, AP2A1, AP4M1, APOA1, APOC2, APOE, APOM, AQP6, AQR, ARCN1, ARF1, ARFIP1, ARFRP1, ARHGAP24, ARHGAP26, ARHGAP45, ARHGAP9, ARHGEF1, ARHGEF7, ARID5A, ARID5B, ARL4D, ARL6IP6, ARL9, ARMCX5, ARPC2, ARPC4, ARSA, ARSG, ARSK, ART3, ARTN, ASAH1, ASAP2, ASB10, ASB12, ASB13, ASB8, ASB9, ASGR2, ASIC3, ASMTL, ASNS, ASRGL1, ASS1, ATF7, ATG13, ATG9B, ATP1B1, ATP2A1, ATP2B3, ATP5F1A, ATP5F1C, ATP5MC1, ATP5MC3, ATP6V0E2, ATP6V1C2, ATP6V1H, ATXN2L, AUH, AURKC, AVL9, AVPR2, AXDND1, AZGP1, AZU1, B3GALNT1, B4GALT5, BACE1, BAG1, BAG4, BAG6, BAHD1, BATF3, BCAM, BCAS4, BCKDHB, BCL11A, BCL2L15, BCL7A, BCL9, BCLAF1, BDNF, BEX5, BICDL1, BIN1, BIRC3, BLNK, BLOC1S6, BLTP1, BLTP3B, BMF, BMP10, BMP2K, BMP3, BRPF1, BSG, BTG1, BTN3A3, BTNL9, C11orf52, C11orf91, C16orf86, C16orf89, C17orf78, C19orf12, C1QL2, C1QTNF3, C1QTNF6, C1QTNF7, C1orf115, C1orf53, C1orf94, C2orf15, C4orf17, C5orf47, C6orf141, C9orf152, CA10, CA2, CABLES1, CABYR, CACNA1G, CACNA1I, CACNB4, CACNG5, CADM1, CALCA, CALCOCO1, CALML5, CALN1, CAMK2G, CAMKK1, CAMTA2, CAND2, CAPN10, CAPN3, CAPS, CAPSL, CAPZA1, CARMIL2, CASP4, CASS4, CAST, CASTOR1, CASZ1, CATSPER3, CATSPERD, CAV1, CBL, CBS, CBX3, CBX8, CCDC126, CCDC160, CCDC190, CCDC24, CCDC33, CCDC50, CCDC7, CCDC70, CCL19, CCL21, CCL25, CCNK, CCNT2, CCR9, CCZ1B, CD164, CD33, CD8A, CDC14B, CDCA5, CDCP1, CDH16, CDH18, CDH23, CDIN1, CDK16, CDK5R2, CDK6, CDKN2D, CDS1, CEACAM3, CEACAM6, CELF1, CELF3, CELF6, CENPM, CEP170, CEP295, CERS2, CFC1, CFP, CGB5, CGNL1, CHAC1, CHAT, CHCHD10, CHD8, CHDH, CHFR, CHGB, CHN1, CHRDL1, CILK1, CITED2, CIZ1, CKAP4, CKM, CLASP1, CLCA1, CLCF1, CLCN7, CLCNKA, CLDN17, CLDN18, CLDN6, CLDN7, CLDN9, CLEC10A, CLEC12B, CLEC2A, CLEC4E, CLHC1, CLOCK, CLPSL1, CLU, CMIP, CMTM3, CMTM4, CNKSR2, CNNM2, CNR1, CNTN5, CNTRL, COASY, COBLL1, COL11A2, COL18A1, COL22A1, COL4A3, COL4A5, COL4A6, COL7A1, COLQ, COQ8B, CORO7, COX5A, COX6A1, COX6A2, COX7A2L, COX7C, CPA5, CPS1, CPT1C, CPXM1, CRB3, CRHBP, CRYAA, CRYL1, CSAG3, CSDC2, CSDE1, CSF1R, CSK, CSNK1G3, CST6, CT45A5, CTNND1, CTXN1, CTXN3, CXCR1, CXCR2, CYBC1, CYFIP1, CYFIP2, CYP17A1, CYP19A1, CYP26B1, CYP4A22, CYP4F22, CYP8B1, CYSRT1, DAB2, DACH1, DAXX, DAZAP2, DAZL, DBNDD1, DCAF11, DCAF4, DCAKD, DCBLD2, DCN, DCT, DCTN1, DCTN4, DCXR, DDB1, DDR1, DDX20, DECR1, DEFB1, DEFB108B, DEFB118, DEFB128, DEFB136, DENND11, DENND6B, DEPTOR, DGKA, DGKG, DGLUCY, DHDH, DHRS4, DHRS4L2, DHX15, DIAPH3, DIRAS1, DIS3L, DISC1, DLEC1, DLG3, DLGAP3, DMD, DMRTC1B, DMXL2, DNAJA3, DNAJC12, DNASE1, DNMT1, DNMT3A, DNPH1, DOC2B, DOCK4, DOHH, DOP1A, DPH1, DPP6, DPY19L3, DRC11, DRC8, DSN1, DTNA, DUSP10, DUSP15, DUT, DYNC2LI1, DYRK2, DYRK3, DYSF, EARS2, ECE2, ECHDC1, ECHS1, ECSIT, EDARADD, EDDM3A, EDDM3B, EEIG1, EFCAB12, EFCAB14, EFHD1, EFNA2, EFNA4, EGF, EGFLAM, EHBP1, EHD3, EHMT2, EIF2B4, EIF3C, EIF3CL, EIF4G1, EIF5AL1, ELAPOR1, ELAPOR2, ELF3, ELOB, ELP5, EML2, EMX1, EN2, ENO3, ENTPD8, EPB41L4A, EPB41L4B, EPHX3, EPN2, EPS15, ERICH4, ERP27, ESPL1, ESPN, ESRRG, ETFA, ETS1, EXT1, EXTL1, EYA2, EYA3, F13B, F3, FABP3, FABP6, FAIM, FAM110A, FAM120C, FAM131B, FAM131C, FAM181B, FAM186B, FAM193B, FAM194C, FAM216A, FAM3A, FASTK, FBLN1, FBXL6, FBXO16, FCAMR, FCGR2B, FCRLB, FGD1, FGF13, FGFR1, FGFR1OP2, FGFR2, FGFRL1, FGGY, FHIT, FIBCD1, FKBP1B, FKBP6, FMO4, FNDC1, FNIP2, FNTA, FOLH1, FOLR3, FOXJ1, FOXN3, FOXN4, FOXP3, FREY1, FRG2, FRS2, FTCD, FUT2, FUT3, FUT6, FUT8, FXN, FXYD2, FXYD3, FZD6, G0S2, GABBR1, GABRA5, GALE, GALNS, GALNT8, GALP, GARIN5A, GART, GATA6, GATD3, GC, GCDH, GCM2, GCNT2, GDF9, GEM, GFRA1, GFRAL, GGA1, GGA3, GGACT, GGH, GGN, GH1, GH2, GHDC, GHRHR, GHSR, GIPC1, GIT2, GK, GKN1, GLIS3, GLRA2, GLUD2, GLUL, GLYAT, GLYATL1, GLYCTK, GMPR2, GNAL, GNB5, GNG13, GNL3, GNL3L, GNPDA1, GNRH2, GNRHR, GOLGA6A, GOLGA7, GP2, GPD2, GPER1, GPHA2, GPM6B, GPNMB, GPR137B, GPR15, GPR17, GPRC5C, GPX1, GPX2, GPX3, GRAMD2A, GRB14, GRHPR, GRID1, GRIN2A, GRM1, GRM8, GSDMB, GSDME, GSN, GSTA1, GSTA2, GSTA5, GSTM3, GSX1, GTF2H1, GTF2H4, GTPBP3, GUCA2A, GZMM, H2AC21, H4C16, H4C3, H4C6, HACD3, HADH, HAL, HAND1, HAPLN1, HCAR1, HCN3, HCN4, HCRT, HDGF, HEATR3, HEBP2, HELZ, HEMGN, HEMK2, HEPACAM2, HES7, HFM1, HGD, HIBADH, HIF3A, HLTF, HMGB2, HMGCS2, HMGXB3, HNF4A, HNRNPC, HNRNPLL, HNRNPM, HOGA1, HOMEZ, HOXA1, HOXA2, HOXB2, HOXB9, HOXC4, HOXC6, HOXD10, HOXD8, HPGD, HPN, HRC, HROB, HS3ST5, HS6ST2, HSD11B1L, HSD11B2, HSF4, HSFX2, HSPA2, HSPB1, HSPD1, HTR3A, HTR3D, HTR6, HYKK, IFT81, IFT88, IGF2BP2, IGFALS, IKZF2, IKZF4, IL15, IL17C, IL17RC, IL17RE, IL18BP, IL1RN, IL20RA, IL2RG, IL33R, IL37, IL4I1, IL5RA, IL6, IL9R, ILK, INA, INMT, INPP1, INPP5K, INS, INSYN1, INTS3, INTS6, INTS8, IP6K3, IQCF5, IQCF6, IQCN, IQSEC2, IRAK1BP1, IRF5, IRF9, IRGQ, ISL1, ISYNA1, ITLN1, ITM2B, ITM2C, IYD, IZUMO4, JDP2, JPH1, JPH4, JRK, KANK1, KANK2, KANSL1L, KCNC2, KCNE5, KCNH6, KCNK13, KCNK15, KCNK16, KCNK17, KCNMB3, KCNQ1, KCNQ4, KCNQ5, KCNS1, KCTD6, KCTD7, KIAA1217, KIF25, KIF2A, KIF4B, KIF9, KIRREL2, KL, KLF1, KLHL20, KLHL22, KLHL23, KLHL33, KLK10, KLK11, KLK12, KLK3, KPLCE, KRT14, KRT17, KRT18, KRT19, KRT32, KRT7, KRT72, KRT78, KRTAP1-3, KRTAP10-10, KRTAP4-7, L3MBTL3, LAMTOR5, LBR, LCE2C, LCE6A, LCN2, LDB3, LDHB, LDHD, LDLR, LDLRAD3, LEAP2, LECT2, LEF1, LEMD2, LGALS14, LHX2, LHX9, LILRA2, LILRA4, LILRB1, LILRB5, LIMD2, LIME1, LIMK2, LIN54, LINGO4, LMLN, LMTK2, LMX1B, LPXN, LRIG3, LRRC1, LRRC23, LRRC26, LRRC40, LRRC8D, LSR, LTB4R, LUZP1, LY6G6C, LY6H, LY9, LYPD6B, MAB21L2, MACROD1, MACROH2A2, MAL, MAMSTR, MANBAL, MAP3K10, MAP4K4, MAP7D2, MAPK14, MAPK4, MAPK8IP2, MARCHF2, MARVELD3, MASP1, MASP2, MATCAP2, MAX, MAZ, MB, MBD1, MBD3L2, MBOAT7, MCCD1, MCRIP1, MDFI, MED15, MEF2C, MEGF11, MELK, MEX3D, MFAP4, MFSD12, MGAT1, MGRN1, MGST1, MID1, MIEF2, MINDY1, MINDY4, MLC1, MLF1, MLST8, MLX, MNMIP1, MNT, MOB1A, MORF4L2, MORN4, MPC1, MPIG6B, MPZL3, MRGPRX3, MRO, MRPL39, MRPL52, MRPS12, MRPS25, MSH5, MSI2, MSL3, MSLN, MSRA, MSRB1, MST1, MT1B, MT1E, MT1F, MT1G, MT1H, MT1X, MT2A, MTARC2, MTCH2, MTCL2, MTCL3, MTFR1, MTFR2, MTHFSD, MTMR14, MTNAP1, MTO1, MTX1, MUSK, MYH14, MYL1, MYL4, MYO1C, MYO5A, MYO6, MYOM1, NAA40, NAA60, NAP1L2, NAPSA, NAV2, NBAS, NBEAL1, NCCRP1, NCOR2, NDEL1, NDOR1, NDUFB2, NDUFS2, NDUFS7, NECAB2, NECAB3, NEDD4L, NEIL1, NEIL2, NEU4, NF2, NFATC2, NFATC4, NFKB2, NFKBIL1, NGF, NGLY1, NIPA1, NIPA2, NIPAL3, NIT2, NKAPL, NKX2-1, NKX3-1, NLRP12, NLRP2, NLRP9, NMRAL1, NOL6, NOX1, NOX4, NPB, NPR3, NPW, NPY1R, NPY2R, NPY5R, NQO2, NR1D1, NR1I3, NR2F2, NR3C2, NR4A3, NRCAM, NREP, NRG1, NTM, NUDT16, NUDT2, NUDT6, NUDT8, NUP210, NUP210L, NUP58, NUTM2G, NXPE1, OGG1, OLIG1, OMP, OPCML, OPN1LW, OPRM1, OR11H1, OR14C36, OR1D2, OR1J4, OR2A1, OR2B11, OR2G6, OR2T12, OR2T6, OR4D5, OR4D6, OR4K17, OR51B6, OR51T1, OR52J3, OR5AP2, OR5K3, OR6K2, OR6P1, OR7A5, OR7C2, OR7E24, OR8B12, OR9A4, OSGIN1, OSR2, OST4, OTUD6A, OTX2, OVOL1, OXT, P2RX2, PABPN1, PACSIN1, PAIP1, PALM3, PALS1, PANX2, PAPLN, PAQR7, PARD6G, PATL2, PAX4, PAX7, PAX8, PBLD, PCBD1, PCBP3, PCCA, PCCB, PCDHA5, PCDHA7, PCDHA9, PCDHAC2, PCDHGA4, PCDHGB4, PCDHGB6, PCDHGC3, PCK1, PCK2, PCP4, PCSK1N, PCYT1B, PCYT2, PDE2A, PDE8B, PDHA1, PDIA4, PDK2, PDPR, PDS5A, PDZK1IP1, PEBP4, PENK, PEPD, PEX19, PFKFB1, PFKFB2, PGAP2, PGM1, PGM5, PHGR1, PHKA1, PHLDB2, PHYHIP, PI16, PICALM, PICK1, PIGQ, PIP4P1, PIP5K1B, PIR, PITX3, PJA2, PKMYT1, PKP4, PLA2G10, PLA2G2A, PLA2G5, PLA2G6, PLA2R1, PLCD1, PLCL2, PLD1, PLD5, PLEKHA4, PLEKHB1, PLEKHG5, PLEKHG7, PLIN5, PLP1, PLPP2, PLXNB3, PML, PNLIPRP1, PNPLA1, PNPLA7, PODXL, POLDIP3, POLE2, POLL, POLR3B, POMGNT1, PORCN, POU2AF2, POU6F2, PPA2, PPARD, PPARGC1B, PPHLN1, PPIC, PPIF, PPM1B, PPP1R12A, PPP1R14D, PPP1R17, PPP1R18, PPP1R1B, PPP1R8, PPP2R2B, PPP2R3A, PPP2R3C, PPP4C, PPP4R4, PQBP1, PRAMEF12, PRAMEF8, PRB1, PRC1, PRDM2, PRDX5, PRELID2, PREPL, PRICKLE1, PRICKLE3, PRKAR1B, PRKCSH, PRKD2, PRLHR, PRMT3, PROM2, PRR13, PRR15, PRR15L, PRR21, PRR3, PRRG2, PRSS21, PRTFDC1, PSD, PSG4, PSG6, PSMB8, PSMF1, PSTPIP1, PTBP1, PTCH1, PTCHD4, PTGDS, PTGER1, PTGR1, PTGS1, PTH1R, PTHLH, PTK2B, PTK6, PTK7, PTN, PTP4A1, PTPN13, PTPN20, PTPN6, PTPN7, PTPRC, PTPRO, PURG, PXMP2, PXN, PYHIN1, RAB25, RAB29, RAB5C, RABGGTA, RABL2B, RAD17, RAD54L, RALYL, RANBP3, RANBP3L, RARA, RASA2, RASGEF1B, RASGRP2, RASGRP4, RASSF10, RASSF5, RBBP4, RBBP8NL, RBM10, RBM20, RBM38, RBM47, RBP1, RBP4, RBP5, RBPMS, RCAN1, RCOR3, RDX, REG3A, RELL2, RFC3, RFC4, RFX1, RFX2, RFX5, RGMA, RGN, RGR, RGS12, RGS3, RGS7, RHBG, RHCG, RIDA, RIMBP2, RIMS2, RIPPLY1, RNASE4, RNF121, RNF144A, RNF166, RNF168, RNF214, RNH1, RNPC3, ROBO1, RPL36, RPN1, RPS6KA1, RPS6KB2, RRM2B, RSPRY1, RTN2, RTN4RL2, RUFY1, S100A1, S100A13, S100A6, S100B, S1PR5, SAA1, SAGE1, SALL1, SAMD14, SAP130, SARS2, SAT1, SAT2, SATB2, SAXO4, SBSPON, SCAMP3, SCGB1D2, SCMH1, SCN2B, SDHB, SDHC, SDK1, SDSL, SEC13, SELENBP1, SEMG1, SENP6, SERAC1, SERPINA1, SERPINA3, SERPINA9, SERPINB12, SERPINE1, SF1, SFXN2, SGK1, SH2D2A, SH2D3C, SH2D4B, SH3D19, SHBG, SHD, SHH, SHISA3, SHROOM1, SIGLEC7, SIGLEC9, SIN3A, SIRPG, SKIDA1, SLA, SLC12A9, SLC13A1, SLC13A3, SLC17A2, SLC1A5, SLC22A1, SLC22A10, SLC22A13, SLC22A6, SLC22A8, SLC25A25, SLC25A39, SLC25A5, SLC26A11, SLC27A6, SLC29A1, SLC2A11, SLC2A2, SLC2A4RG, SLC33A2, SLC34A1, SLC34A2, SLC36A2, SLC38A1, SLC38A12, SLC39A14, SLC47A2, SLC4A1, SLC4A3, SLC4A4, SLC50A1, SLC66A2, SLC6A20, SLC6A5, SLC6A6, SLC6A7, SLC6A9, SLC7A2, SLC7A7, SLC8A3, SLCO1C1, SLCO5A1, SLK, SLPI, SMAD3, SMARCD3, SMIM24, SMIM29, SMN1, SMN2, SMPD4, SMYD1, SNX21, SOCS1, SOCS5, SORBS1, SOS1, SOWAHA, SOX14, SOX21, SOX30, SP1, SPAG11B, SPAM1, SPATA22, SPATA46, SPATC1, SPDYE2, SPHK2, SPIC, SPINK7, SPINT1, SPMAP2, SPMIP6, SPMIP7, SPMIP8, SPN, SPNS1, SPOCK2, SPON2, SPOPL, SPP1, SPRED3, SPRR1A, SPRR1B, SPRR2D, SPRR2G, SPRTN, SPTB, SPTBN4, SRPK2, SRPK3, SRPX, SRRM2, SRSF9, SRY, SSBP4, SSC5D, SSPN, SSTR2, SSTR5, ST3GAL1, ST3GAL4, STAM2, STAMBP, STAP1, STAR, STARD9, STAT6, STAU1, STK40, STON2, STPG4, STRA6, STRIP2, STX18, STXBP5, STYX, SUCLG1, SUCLG2, SUCNR1, SULF1, SULT1C2, SUN5, SUSD2, SUSD3, SYBU, SYN2, SYN3, SYNE2, SYNGR4, SYNPO2L, SYPL1, SYT1, SYT2, SZRD1, SZT2, TACC2, TACSTD2, TAF6, TAPBP, TAS2R46, TATDN3, TBC1D10C, TBCEL, TBL1X, TBX5, TBXA2R, TBXAS1, TCAIM, TCERG1, TCF7L2, TCOF1, TDRD3, TENT5B, TERB2, TFAP2A, TGIF1, TH, THSD1, TINAG, TIPE3, TKTL1, TLE2, TLE5, TMC5, TMC6, TMCC1, TMCC2, TMEM106C, TMEM115, TMEM116, TMEM150A, TMEM174, TMEM178A, TMEM222, TMEM231, TMEM255A, TMEM270, TMEM44, TMEM45B, TMEM63B, TMEM89, TMEM8B, TMIGD2, TMLHE, TMPRSS4, TMPRSS9, TNC, TNFAIP3, TNFRSF10B, TNFSF9, TNIK, TNK1, TNNC1, TNRC6B, TNS2, TNS3, TOE1, TOM1, TOMM20L, TP73, TPD52, TPD52L1, TPD52L2, TPO, TPRN, TRABD2A, TRAFD1, TRDMT1, TREH, TREX1, TRH, TRIM14, TRIM51, TRIM55, TRIM62, TRIOBP, TRMT2A, TROAP, TRPC7, TRPM6, TRPV4, TSC2, TSC22D1, TSFM, TSGA10, TSHB, TSKU, TSPAN1, TSPAN2, TST, TTC36, TTC9B, TTI2, TTLL5, TTLL8, TUB, TYRO3, TYRP1, UBAC2, UBASH3A, UBE2D3, UBE2E2, UBE2E3, UBE2J2, UBE2QL1, UBE2R2, UCHL1, UGT2A1, UGT2B10, UGT2B11, UGT2B4, UGT2B7, UMODL1, UNG, UPF2, UPK1A, UPK2, UQCRFS1, USP2, USP42, UTF1, UXT, VASH2, VDR, VEPH1, VGLL2, VPREB3, VPS28, VPS36, VRK3, VSIR, VSTM2L, VTN, WAS, WDR25, WDR76, WDR87, WDR89, WEE1, WFDC11, WFDC2, WIPF3, WNT2, WSB1, WSCD2, WWC1, XKR3, XPNPEP2, XPO1, XPO4, XPO6, XPR1, XYLB, YPEL3, YWHAZ, ZBED8L, ZBTB16, ZBTB22, ZBTB4, ZBTB8B, ZC3H6, ZDHHC16, ZDHHC4, ZFAT, ZFPM1, ZFTRAF1, ZFX, ZFYVE16, ZG16, ZGPAT, ZMAT3, ZMIZ2, ZMYND15, ZMYND8, ZNF135, ZNF174, ZNF185, ZNF229, ZNF276, ZNF345, ZNF384, ZNF385A, ZNF474, ZNF488, ZNF493, ZNF501, ZNF532, ZNF557, ZNF580, ZNF583, ZNF585B, ZNF596, ZNF616, ZNF644, ZNF652, ZNF678, ZNF688, ZNF692, ZNF707, ZNF727, ZNF750, ZNF771, ZNF827, ZNF841, ZNF843, ZW10, ZWINT

Column: pone.0042377.s012.xls-120T_vs_120N_up-Unnamed_11
Caption: the matched normal tissues, while an average of 1743 mRNAs (range from 1081–2140) down-regulated (**Table S12**)  Differentially Expressed mRNAs.(XLS)  Click here for additional data file
Genes (1701): AARS1, AARSD1, ABCC3, ABHD12, ACAP1, ACD, ACOX3, ACP1, ACTL10, ACTL6A, ACTN1, ACTR3, ADA, ADAMTSL4, ADCK2, ADCY7, ADGRL4, ADISSP, ADM, ADORA1, ADORA2A, ADORA3, ADPRS, ADSL, ADSS2, AEN, AGAP3, AGFG1, AGMO, AHDC1, AHNAK, AIRE, AKIRIN2, AKR1B1, AKR1B10, AKR1C1, AKR1C3, AKR1C4, AKT1S1, ALK, ALKBH2, ALKBH3, ALOX5AP, ALPK2, AMY1A, AMZ2, ANGPT2, ANGPTL4, ANKHD1, ANKRD16, ANKRD2, ANKRD33, ANKRD37, ANKRD39, ANO1, ANO6, ANP32B, ANXA1, ANXA2, ANXA4, ANXA5, AP2S1, AP3S1, AP5Z1, APOBEC3F, APOBR, APOC1, APRT, ARFRP1, ARHGAP42, ARL1, ARL2BP, ARL4A, ARL4C, ARL6IP1, ARL6IP5, ARMH1, ARPC1A, ARPC1B, ARPC2, ARPC3, ARPC5, ARPC5L, ASCC3, ASGR1, ASIP, ASPH, ASPHD1, ATF4, ATF5, ATG12, ATG5, ATIC, ATN1, ATOSB, ATP10A, ATP13A3, ATP1B3, ATP2A2, ATP2C1, ATP5MF, ATP5PF, ATXN10, AXIN1, B4GALNT4, B9D2, BACE2, BAG2, BAIAP2, BAK1, BASP1, BAX, BCCIP, BCKDK, BCL2A1, BCL3, BCL6B, BCL9L, BEST1, BFAR, BHLHE40, BICD1, BICD2, BID, BIRC2, BLVRA, BLVRB, BMP2, BMP2K, BMS1, BNIP2, BOD1, BOLA2, BORA, BPNT2, BRI3BP, BRIX1, BST2, BTBD19, BTF3, BTG3, BTN3A1, BTN3A2, BTNL3, BUB3, BUD23, BUD31, C10orf71, C11orf58, C19orf33, C19orf47, C1QA, C1QB, C1QL1, C1R, C1RL, C1S, C1orf122, C1orf162, C1orf21, C1orf35, C22orf31, C3AR1, C5orf15, C8orf58, CALCOCO2, CALHM6, CALU, CAMK1D, CAMKK2, CAMLG, CAPG, CAPN12, CAPN15, CARD10, CARD16, CARD9, CARHSP1, CASP1, CAST, CAV2, CAVIN1, CAVIN3, CBFB, CBLN3, CBR3, CBX3, CBX4, CCDC102A, CCDC127, CCDC34, CCDC59, CCDC74A, CCDC74B, CCDC85B, CCDC97, CCL18, CCL2, CCL20, CCL3, CCL3L1, CCL3L3, CCL4L1, CCL5, CCN4, CCNA2, CCND1, CCND2, CCNF, CCNH, CCNJL, CCNL1, CCNYL1, CCR1, CCR2, CCR7, CCT2, CCT4, CD163, CD24, CD247, CD27, CD2AP, CD300A, CD36, CD3D, CD3E, CD40, CD44, CD47, CD52, CD6, CD63, CD69, CD84, CD93, CD99, CDA, CDC123, CDC42EP4, CDCA4, CDH6, CDK2AP1, CDK2AP2, CDK4, CDK7, CDKN3, CDR2L, CDV3, CEBPB, CEBPG, CELF1, CENPA, CENPN, CENPP, CENPW, CEP170, CEP290, CEP68, CEP70, CFAP119, CFAP184, CFAP20, CFAP298, CFB, CFH, CFHR1, CFHR3, CFLAR, CHAF1A, CHCHD6, CHCHD7, CHML, CHMP5, CHST14, CHST15, CHST2, CHTF18, CIAPIN1, CIB1, CIMAP1B, CISD2, CITED4, CKLF, CKS1B, CKS2, CLEC7A, CLIC1, CLMB, CLNS1A, CLPTM1L, CLPX, CLRN3, CMAS, CMC4, CNBP, CNIH4, CNOT1, CNOT11, CNOT2, CNOT7, CNOT8, COA1, COASY, COL13A1, COL1A2, COL22A1, COL23A1, COL4A1, COL5A2, COL5A3, COPA, COPG1, COPS5, COPS6, COPZ1, COPZ2, COQ2, CORO1A, CORO1C, COX17, COXFA4L2, CP, CPLANE1, CPSF3, CPSF6, CREBBP, CRELD2, CREM, CRKL, CRNKL1, CSF1, CSF3R, CSNK1A1, CSNK1D, CST7, CSTB, CTRL, CTSC, CTSL, CTU2, CUTC, CUX2, CXCL1, CXCL10, CXCL16, CXCL2, CXCL3, CXCR6, CYB561D1, CYB5B, CYBA, CYBRD1, CYP2J2, CYREN, DARS1, DCTN6, DCTPP1, DCUN1D3, DCUN1D5, DDB2, DDIT4, DDIT4L, DDOST, DDRGK1, DDX27, DDX39A, DDX41, DDX46, DDX47, DDX54, DDX55, DDX60L, DEF6, DEF8, DEGS1, DEK, DENND2D, DENND5A, DENR, DEPP1, DERL1, DERL2, DERL3, DESI1, DGUOK, DHCR24, DHFR, DHX57, DIAPH2, DLGAP5, DLX4, DNAAF4, DNAAF5, DNAH9, DNAJA1, DNAJB11, DNAJB6, DNAJC1, DNAJC13, DNAJC22, DNAJC25-GNG10, DNAJC5, DNTTIP1, DOC2A, DOK1, DOK2, DOK3, DPCD, DPH5, DPM1, DPP9, DPYD, DRAM1, DSCAML1, DSTN, DTD1, DTWD1, DTYMK, DUS4L, DUSP1, DUSP12, DUSP14, DUSP2, DUSP23, DUSP6, DXO, DYNLT2B, E2F2, E4F1, ECE2, ECHDC1, EDA, EED, EEF1E1, EFHD2, EFNA3, EFNB2, EGFR, EGLN3, EGR1, EHBP1, EHD2, EIF1AD, EIF1AX, EIF2A, EIF2B3, EIF3B, EIF3D, EIF3H, EIF3I, EIF3J, EIF4A1, EIF4A3, EIF4EBP1, ELL, ELL2, ELMO1, ELOC, EMC2, EMC4, EMC8, EMG1, EML2, EMP3, ENO2, ENPP3, ENY2, EPHA10, EPHB2, EPOP, EPSTI1, ERAP1, ERCC1, ERCC3, ERGIC1, ERGIC3, ERI1, ERLEC1, ERP29, ERP44, ESPNL, ESRRG, ESYT2, ETF1, ETNK1, ETV5, ETV7, EVA1C, EXOSC1, EXOSC2, EXOSC3, EXOSC4, EXOSC5, EXOSC9, F2R, F2RL1, FABP5, FADS1, FADS3, FAF1, FAIM, FAM110C, FAM111A, FAM114A1, FAM174A, FAM219A, FAM43B, FAM78B, FAM90A1, FAM91A1, FANCD2, FARSB, FASN, FBL, FBLIM1, FBRS, FBXO27, FBXO4, FBXO41, FBXO6, FCER1G, FCGBP, FCGR2B, FCHO1, FEM1C, FEN1, FERMT3, FGA, FGB, FGF13, FHL3, FIGNL1, FKBP11, FLCN, FLT1, FLT3LG, FN1, FOSL1, FOXD1, FOXK1, FOXL1, FPR1, FPR3, FRA10AC1, FSTL3, FTSJ1, FUCA1, FUCA2, FUNDC2, FUT4, FYN, FZD5, GABPB1, GAL3ST1, GAL3ST4, GALNT5, GAMT, GATC, GBP2, GBP5, GCLM, GDE1, GDF11, GDF15, GDI2, GFPT1, GGNBP2, GINS2, GIPC1, GIT2, GLA, GLIPR1, GLRX, GLRX2, GLRX3, GLS, GMCL1, GMEB2, GMFG, GMNN, GMPPB, GMPS, GNA15, GNB1, GNB1L, GNG10, GNG11, GOLGB1, GON4L, GPBP1, GPC1, GPN1, GPN3, GPR153, GPR4, GPRIN2, GPSM1, GRAMD1A, GRB2, GRIN2D, GRM8, GRPEL1, GSTCD, GSTO1, GTF2E2, GTF2F2, GTF2H2, GTSF1, GUCY1B1, GYG1, GYPC, GZMB, H2AX, H2AZ1, H2AZ2, H2BC15, H3C13, H6PD, HAMP, HAPLN3, HAS3, HAT1, HAUS5, HAUS8, HCAR2, HCAR3, HCFC1R1, HCK, HCST, HDAC3, HDGFL3, HEBP1, HERPUD1, HEXB, HGF, HIKESHI, HILPDA, HINT1, HK2, HLA-A, HLA-DOB, HLA-F, HM13, HMGN3, HMOX1, HNRNPAB, HNRNPC, HNRNPDL, HNRNPH3, HNRNPK, HNRNPL, HOMER2, HOXC11, HRAS, HRCT1, HS3ST1, HS3ST2, HSD17B4, HSH2D, HSPA12A, HSPA5, HSPA6, HSPA8, HSPB2, HTATIP2, IDS, IER3, IER5, IFI16, IFI27, IFI27L2, IFI30, IFI44, IFNAR2, IFNGR1, IFRD1, IFT22, IFT52, IGLL5, IKBIP, IKBKE, IL10RB, IL19, IL1B, IL1RAP, IL4R, IL6, ILF2, ILF3, ING2, INTS3, INTU, IRS2, IRX3, IRX5, ISG15, ISG20, ITCH, ITGA1, ITGA5, ITGAM, ITPA, ITSN1, JAZF1, JCHAIN, JMJD6, JPT1, JUN, KARS1, KATNB1, KBTBD2, KCMF1, KCNK3, KCNMA1, KCNN2, KCTD11, KCTD14, KCTD9, KDELR2, KDELR3, KDM2B, KDSR, KIF1B, KIF21B, KIF22, KIF7, KIN, KLF6, KLHL2, KLHL36, KMT5A, KNSTRN, KPNA2, KRT19, KRT8, KYNU, LACTB2, LAIR1, LAIR2, LAMA4, LAMP2, LAPTM4B, LAPTM5, LBP, LCP2, LDHA, LEPROT, LGALS1, LGALS9C, LGI4, LGMN, LGR6, LIG3, LILRB1, LIMK1, LIMK2, LIPT1, LLPH, LMAN2, LMNA, LMNB2, LMTK1, LMTK3, LPAR2, LPCAT1, LRFN4, LRG1, LRP8, LRR1, LRRC23, LRRC4B, LRRC59, LRRC70, LRRC8E, LRRFIP1, LRWD1, LSM14A, LSM2, LSM5, LSM7, LST1, LTA4H, LTBR, LTO1, LUC7L, LXN, LY6E, LY96, LYAR, LYRM4, LZTS1, MAD2L1, MAGOH, MALSU1, MAMDC4, MANBA, MAP1A, MAP1LC3B, MAP1LC3B2, MAP3K20, MAP3K5, MAP4K4, MAP6D1, MAP7D1, MAPK1, MAPK13, MAPK9, MAPKAPK5, MAPRE1, MARCKSL1, MASP1, MBD4, MCAM, MCFD2, MCL1, MCM2, MCUB, MDFIC, MDM2, ME2, MECR, MED10, MED26, MED8, MESD, MET, METAP1D, METTL22, METTL23, METTL26, METTL2A, METTL2B, METTL9, MFSD11, MGA, MGLL, MGME1, MGST1, MIB2, MICALL1, MIDN, MIP, MIS18A, MLEC, MMADHC, MMD, MMP11, MMP19, MMP7, MMP9, MNS1, MON1B, MORF4L2, MORN4, MPIG6B, MPZL2, MRGBP, MRPL11, MRPL15, MRPL18, MRPL22, MRPL3, MRPL36, MRPL42, MRPL47, MRPL51, MRPL58, MRPS17, MRPS23, MRPS7, MRTO4, MS4A4A, MS4A6A, MS4A7, MSANTD3, MSH6, MSR1, MSX1, MT1A, MTDH, MTF2, MTFR1, MTRR, MUTYH, MVK, MXD3, MXRA7, MYADM, MYBBP1A, MYCBP2, MYDGF, MYLK, MYOF, NAA20, NAA38, NAA50, NAB1, NACA, NACC2, NAE1, NAMPT, NANS, NAP1L1, NAT14, NCAM1, NCAPD2, NCAPH2, NCF4, NCOR1, NDRG4, NDUFAF2, NDUFAF3, NDUFAF8, NDUFS6, NEFL, NEK6, NELFE, NF2, NFATC1, NFIL3, NFKBID, NFKBIE, NHP2, NKG7, NLRP1, NME1-NME2, NME2, NME4, NMT1, NNMT, NOB1, NOL3, NOP16, NOP56, NOP58, NOPCHAP1, NPDC1, NPEPL1, NPM1, NPM3, NQO1, NR1H2, NR2C2AP, NRARP, NRBF2, NRP2, NRROS, NSD2, NTAQ1, NUCB2, NUDCD2, NUDT21, NUMBL, NUP160, NUPR1, NUSAP1, NUTF2, NXNL2, NXT1, OAS1, OAS2, OGFOD1, OIP5, ORAI1, ORAI3, ORMDL2, OS9, OSBPL7, OSER1, OSMR, OSTC, OSTF1, P3H1, P3H4, P4HA2, P4HB, PA2G4, PABPC4, PABPC4L, PAK1IP1, PAK2, PALB2, PAM, PAM16, PAPSS2, PAQR4, PARD3, PARK7, PARL, PARP9, PAX2, PBDC1, PCBD2, PCDH1, PCDHB16, PCDHB2, PCIF1, PCMT1, PCSK6, PDCD5, PDCD6, PDE10A, PDE4DIP, PDE7A, PDIA3, PDIA5, PDLIM1, PDLIM7, PELI1, PELO, PES1, PEX13, PFDN2, PFDN5, PFKP, PGAM5, PGAP4, PGF, PGGHG, PHAX, PHETA1, PHETA2, PHF14, PHF19, PHF20, PHLDA1, PHLDA2, PHLDA3, PHPT1, PIERCE1, PIGU, PIGX, PIN4, PITPNA, PKM, PLAC8L1, PLAUR, PLCD3, PLEK2, PLIN2, PLIN3, PLK3, PLK4, PLP2, PLPP5, PLSCR1, PLXDC1, PLXNA3, PLXND1, PMAIP1, PML, PMP22, PMS2, POLB, POLD1, POLG, POLR1F, POLR2D, POLR2H, POLR3C, POLR3K, POMP, POMZP3, PON2, POP4, POP7, POPDC3, POU2F2, POU5F1, POU5F1B, PPA1, PPAN, PPAT, PPIAL4A, PPIAL4E, PPIB, PPIC, PPIH, PPIL1, PPM1G, PPP1CC, PPP1R14B, PPP1R35, PPP1R3B, PPP1R3C, PPP2CA, PPP4C, PPTC7, PRC1, PRDM4, PRDX1, PRDX4, PRDX6, PRELID1, PRELID3B, PRKCI, PRKCSH, PRMT1, PRMT2IP, PROCR, PRPF3, PRPSAP1, PRR19, PRRC1, PRRT1, PRSS16, PRSS53, PSD4, PSMA1, PSMA4, PSMA5, PSMA7, PSMB1, PSMB10, PSMB7, PSMB8, PSMB9, PSMD10, PSMD14, PSMD4, PSMD7, PSME3IP1, PSMG3, PSORS1C1, PTGER2, PTP4A2, PTP4A3, PTPN22, PTPRF, PTPRU, PTRH2, PTTG1, PTTG2, PURB, PUSL1, PWP1, PYCARD, PYCR1, PYCR3, QRFPR, RAB10, RAB11A, RAB1A, RAB21, RAB24, RAB26, RAB2A, RAB31, RAB32, RAB3D, RAB42, RAB43, RAB4A, RAB5IF, RAB6B, RAB9B, RABEPK, RABGGTB, RABL6, RAC1, RAC2, RAD51C, RAD54B, RAI1, RALA, RAMAC, RAN, RANBP1, RARRES1, RARRES2, RARS1, RASAL3, RASEF, RBBP7, RBCK1, RBFOX2, RBIS, RBL1, RBM15, RBM24, RBMX, RBPMS, RCC2, REEP5, RELB, RELL1, RETN, RFC2, RGPD1, RGS1, RGS12, RGS14, RGS3, RHBDF1, RHEX, RHOG, RIOK2, RIPK2, RIT1, RLF, RMC1, RMI2, RNASE2, RNASE6, RNASEH2A, RNASET2, RND3, RNF114, RNF115, RNF141, RNF149, RNF44, RNFT1, RNFT2, RO60, ROM1, RPA2, RPA4, RPF2, RPL13, RPL23A, RPL26L1, RPL28, RPL32, RPL35A, RPL36, RPL36A, RPL38, RPL39L, RPL41, RPL6, RPL7L1, RPLP0, RPN1, RPN2, RPS14, RPS15, RPS24, RPS4X, RPS6KA1, RPS6KA3, RPS7, RRAD, RRAGA, RRAGC, RRP36, RRS1, RSL1D1, RTF2, RTN4, RUNX2, S100A11, S100A12, S100A16, S100A3, S100A4, S100A8, S100A9, S1PR4, SAC3D1, SACK1H, SACS, SAE1, SAMD8, SAMHD1, SAMSN1, SANBR, SAP30, SAP30L, SARAF, SARNP, SAT1, SBDS, SBSPON, SCAF11, SCARA3, SCARB1, SCARB2, SCNM1, SCO2, SDC3, SDCBP, SDF2L1, SDHA, SDHAF4, SDS, SEC11C, SEC22A, SEC24A, SEC61A2, SEC61G, SELENOF, SELENOS, SELPLG, SEMA4C, SEMA5B, SENP5, SERINC3, SERP1, SERPINA1, SERPINA3, SERPINB1, SERPINH1, SERTAD2, SEZ6L2, SF3B3, SFN, SFPQ, SFSWAP, SFT2D1, SFT2D2, SFXN1, SFXN3, SGCE, SGPP2, SGSM1, SH2B2, SH2B3, SH3BGRL3, SH3GL1, SH3GLB1, SH3PXD2B, SHISA9, SHMT2, SIGLEC1, SIGLEC8, SIKE1, SIN3B, SIRPA, SKIC3, SKP2, SLA2, SLBP, SLC15A3, SLC15A4, SLC17A3, SLC19A1, SLC1A3, SLC22A25, SLC24A4, SLC25A16, SLC25A19, SLC27A3, SLC2A3, SLC30A5, SLC33A1, SLC35A2, SLC35B1, SLC35B2, SLC35E1, SLC38A10, SLC41A2, SLC52A2, SLCO3A1, SLCO4A1, SLITRK4, SLPI, SMAGP, SMARCD2, SMCO4, SMG8, SMIM15, SMIM3, SMN1, SMNDC1, SMYD2, SNAI1, SNAI3, SNAPC1, SNCG, SNF8, SNORC, SNRPA, SNRPA1, SNRPB, SNRPD2, SNRPD3, SNRPF, SNX10, SNX24, SNX7, SNX8, SOAT1, SOCS1, SOCS3, SOD2, SOWAHD, SOX17, SOX6, SP110, SP140, SPAG4, SPATS1, SPATS2, SPATS2L, SPCS3, SPDL1, SPECC1, SPG7, SPINT2, SPOCD1, SPSB1, SQLE, SQOR, SRD5A1, SRD5A3, SRGAP2, SRGN, SRI, SRM, SRP19, SRP72, SRRM1, SRSF1, SRSF10, SRSF11, SRSF7, SRSF9, SRXN1, SSBP1, SSH1, SSR3, ST8SIA2, ST8SIA4, STAC3, STAMBPL1, STAT1, STAT5A, STBD1, STK17A, STK32C, STMN3, STOML1, STRAP, STX4, SULT1A1, SUMF2, SUMO2, SUPT4H1, SURF4, SUV39H1, SYNCRIP, SYNGR1, SYNGR2, SYNPO, SYS1, SYT13, SYVN1, TACC2, TAF1D, TAF5L, TAF7, TAF9, TALDO1, TAOK3, TAP2, TAPBP, TARP, TATDN1, TBC1D2, TBC1D8, TBCA, TBK1, TBXAS1, TCEA3, TCF25, TCF3, TCIM, TCP1, TCTN1, TEDC2, TENT5A, TERF1, TESC, TF, TFPI, TFPT, TGFB1, TGFBI, TGM2, THBD, THBS3, THEMIS2, THG1L, THOC6, TICAM1, TIGD5, TIMM17A, TIMM23, TIMMDC1, TIMP1, TIMP2, TIPE2, TIPIN, TK1, TKT, TLCD2, TLE3, TLNRD1, TM2D2, TM4SF1, TM9SF3, TM9SF4, TMA16, TMED3, TMED7, TMED9, TMEM106B, TMEM121, TMEM123, TMEM132A, TMEM14C, TMEM158, TMEM165, TMEM167B, TMEM185A, TMEM217, TMEM234, TMEM243, TMEM263, TMEM39A, TMEM41B, TMEM45A, TMEM50A, TMEM50B, TMEM54, TMEM68, TMEM87A, TMEM91, TMEM92, TMSB10, TMSB15B, TMX4, TNFRSF10A, TNFRSF12A, TNFRSF4, TNFRSF6B, TNFSF13B, TOP1, TOR4A, TP53RK, TPD52L1, TPD52L2, TPI1, TPM1, TPM2, TPM3, TPSAB1, TPSB2, TRA2B, TRABD, TRAF2, TRAM1, TRIAP1, TRIB3, TRIM36, TRIM46, TRIM65, TRNP1, TRPM2, TRPV2, TSC22D1, TSC22D3, TSEN54, TSFM, TSGA13, TSKU, TSPAN10, TSPAN31, TSR3, TTC9C, TTI1, TTLL12, TUBA1A, TUBA1B, TUBA1C, TUBA4A, TUBB, TUBB3, TUBB6, TULP3, TUSC3, TWF2, TXNDC12, TXNDC15, TYMS, TYROBP, U2AF1, UBA2, UBA6, UBALD2, UBAP2L, UBC, UBE2A, UBE2B, UBE2C, UBE2D2, UBE2D3, UBE2F, UBE2J1, UBE2K, UBE2L3, UBE2L6, UBE2S, UBE2T, UBE2V2, UCHL1, UFC1, UFSP1, UGCG, UGT1A6, UIMC1, UNC93B1, UQCC4, UQCR10, USB1, USP10, USP18, USP47, USP48, USP7, UTP6, VAMP5, VCF1, VCP, VDAC3, VEGFC, VIRMA, VKORC1, VKORC1L1, VMA21, VMP1, VOPP1, VPS25, VPS29, VPS9D1, VSIG4, WDR26, WDR3, WDR36, WDR4, WDR41, WDR43, WDR54, WDR74, WDR81, WIPI1, WTAP, XBP1, XIRP2, XPOT, XRCC6, XTBD1, XYLT2, YARS2, YBX3, YDJC, YIPF6, YKT6, YRDC, YTHDF1, YTHDF2, YWHAB, YWHAG, YWHAH, YWHAQ, ZBP1, ZBTB2, ZBTB24, ZBTB38, ZC3H12A, ZC3HAV1, ZC3HC1, ZCRB1, ZDHHC2, ZDHHC8, ZFAND2A, ZFYVE27, ZMYND10, ZMYND19, ZNF267, ZNF320, ZNF335, ZNF395, ZNF469, ZNF581, ZNF598, ZNF622, ZNF628, ZNF646, ZNF7, ZNF700, ZNF703, ZNF706, ZNF764, ZNF787, ZNF816, ZNG1E, ZPR1, ZRSR2
